Paper: PMC11438893
Gene lists read by software from the paper's tables and supplementary files (Rummagene). Names were converted to human gene symbols, whatever the organism studied; row order is not kept.

Column: 41598_2024_73325_MOESM4_ESM.docx-0-Primers_1; 41598_2024_73325_MOESM4_ESM.docx-0-CD84
Genes (5): CD84, CLEC4A, GAPDH, PRDX1, RAE1
